Paper: PMC10589122
Source: Rummagene, which extracts columns of genes from supplementary tables. Genes are given as human symbols even where the study used another organism, and not in the table's order.

Column: LSA-2023-02073_TableS3.docx-0-Antibody
Genes (12): GLI2, CRX, SOX2, SHH, PAX2, SMO, GLI3, VSX2, SOX1, RAX, PAX6, ARL13B

Column: LSA-2023-02073_TableS4.docx-0-Gene
Genes (10): TMEM107, RAX, SOX2, PAX6, PTCH1, VSX2, RCVRN, GLI1, GAPDH, CRX
